Source: Rummagene, which extracts columns of genes from supplementary tables. Genes are given as human symbols even where the study used another organism, and not in the table's order.

Genes (5): BCL2, CASP3, CLDN3, OCLN, TJP1
Column: main.nxml-Table_2-Genes

Paper: PMC10973188
